Source: Rummagene, which extracts columns of genes from supplementary tables. Genes are given as human symbols even where the study used another organism, and not in the table's order.

Genes (18): NUBP1 CD151 UBA2 POLR1A POLR2B ATG3 RPL37A POLR3K GPX2 METTL1 CIAPIN1 RFC1 ELF1 UBA1 DNLZ PAN2 PRC1 ADH6
Column: pnas.2023328119.sd01.xlsx-S1D-FxnlResidueCrossRef-SGD_ID

Paper: PMC8740578
